Paper: PMC11545081
Gene lists read by software from the paper's tables and supplementary files (Rummagene). Names were converted to human gene symbols, whatever the organism studied; row order is not kept.

Column: animals-14-03062.nxml-Table_1-ISG
Genes (20): ADAR, APOBEC3G, APOBEC4, CH25H, CMPK2, DDX21, DDX3X, EIF2AK2, GBP1, HELZ2, IFI35, IFI6, IFIT5, IFITM10, IFITM3, IFITM5, OASL, TRIM25, TRIM32, TRIM62
